Paper: PMC7933275
Source: Rummagene, which extracts columns of genes from supplementary tables. Genes are given as human symbols even where the study used another organism, and not in the table's order.

Column: 41419_2021_3517_MOESM1_ESM.docx-0-Up-regulated_DUBs_day_1_versus_day_0_P_0_05
Caption: datasets and previous studies24, commonly upregulated DUBs in hBMSC osteogenesis were analyzed (Supplementary Table **S1**)  Supplementary Table S1–S8
Genes (17): ATXN3, ATXN7L1, BAP1, OTUB2, OTULIN, USP2, USP21, USP22, USP25, USP27X, USP34, USP37, USP42, USP45, USP49, USP53, USPL1

Column: 41419_2021_3517_MOESM1_ESM.docx-0-Up-regulated_DUBs_day_3_versus_day_0_P_0_05
Caption: datasets and previous studies24, commonly upregulated DUBs in hBMSC osteogenesis were analyzed (Supplementary Table **S1**)  Supplementary Table S1–S8
Genes (10): ATXN2L, ATXN3L, ATXN7L1, BAP1, OTUB2, USP2, USP22, USP31, USP49, USP53

Column: 41419_2021_3517_MOESM1_ESM.docx-0-Up-regulated_DUBs_day_7_versus_day_0_P_0_05
Caption: datasets and previous studies24, commonly upregulated DUBs in hBMSC osteogenesis were analyzed (Supplementary Table **S1**)  Supplementary Table S1–S8
Genes (19): ATXN1, ATXN2L, ATXN3, ATXN3L, ATXN7L1, BAP1, OTUB2, OTUD4, OTULIN, USP12, USP2, USP22, USP25, USP37, USP42, USP48, USP49, USP53, USPL1

Column: 41419_2021_3517_MOESM1_ESM.docx-3-Down-regulated_DUBs_P_0_05_hBMSC_of_osteoporosis_patients_79_94_years_old
Caption: datasets and previous studies24, commonly upregulated DUBs in hBMSC osteogenesis were analyzed (Supplementary Table **S1**)  Supplementary Table S1–S8
Genes (14): DUSP1, DUSP15, DUSP18, DUSP26, DUSP4, DUSP9, USP2, USP21, USP26, USP29, USP44, USP49, USP5, USP53

Column: 41419_2021_3517_MOESM1_ESM.docx-3-Down-regulated_DUBs_P_0_05_hBMSC_of_osteoporosis_patients_79_94_years_old_2
Caption: datasets and previous studies24, commonly upregulated DUBs in hBMSC osteogenesis were analyzed (Supplementary Table **S1**)  Supplementary Table S1–S8
Genes (17): DUSP10, DUSP16, DUSP3, DUSP5, DUSP6, DUSP7, USP10, USP11, USP13, USP18, USP24, USP30, USP32, USP35, USP36, USP39, USPL1

Column: 41419_2021_3517_MOESM1_ESM.docx-4-Gene_names
Caption: datasets and previous studies24, commonly upregulated DUBs in hBMSC osteogenesis were analyzed (Supplementary Table **S1**)  Supplementary Table S1–S8
Genes (12): ACTB, ALPL, BGLAP, COL1A1, DLX5, GAPDH, HPRT1, IBSP, RUNX2, SP7, SPP1, USP53
